Source: Rummagene, which extracts columns of genes from supplementary tables. Genes are given as human symbols even where the study used another organism, and not in the table's order.

Genes (11): IL4 IL6 CCL5 IL10 CCL2 TNF CXCL10 IL5 CXCL9 IL17A CXCL8
Column: 41598_2020_Article_73265.nxml--Diagnosis; 41598_2020_Article_73265.nxml--Unnamed_4; 41598_2020_Article_73265.nxml--Unnamed_8
Caption: lesion (CL). The performance indices (AUC, Se and Sp) are presented in the Table **1**  Screening of serum chemokines and cytokines as complementary biomarkers for early diagnosis and prognosis of congenital toxoplasmosisSp (%)IL-12p70IL-6CCL2CCL5IL-17AIL-4IL-1βIL-10CXCL8IL-5IFN-γTNFCXCL9CXCL10

Paper: PMC7541609
